Gene lists read by software from the paper's tables and supplementary files (Rummagene). Names were converted to human gene symbols, whatever the organism studied; row order is not kept.

Genes (69): ADM, AGRP, CCL2, CCL20, CCL3, CCL4, CD40, CD40LG, CHI3L1, CSF1, CSTB, CTSD, CTSL, CX3CL1, CXCL1, CXCL16, CXCL6, EGF, ESM1, FABP4, FAS, GAL, GDF15, HAVCR1, HGF, IKBKG, IL16, IL18, IL1RN, IL27, IL6, IL6R, ITGB1BP2, KITLG, KLK11, KLK6, LEP, MB, MMP10, MMP12, MMP3, MMP7, MPO, NGF, PAPPA, PECAM1, PLAUR, PRL, PTX3, REN, RETN, RNASE3, S100A12, SELE, SELPLG, SIRT2, SPON1, SRC, TEK, TF, TNFRSF10B, TNFRSF11B, TNFRSF1A, TNFRSF1B, TNFSF10, TNFSF11, TNFSF14, VEGFD, XPNPEP2
Column: DataSheet1.XLSX-ST1_Protein_Info-Protein
Caption: Click here for additional data file

Genes (90): ADM, AGER, AGRP, CASP8, CCL2, CCL20, CCL3, CCL4, CD40, CD40LG, CHI3L1, CSF1, CSTB, CTSD, CTSL, CX3CL1, CXCL1, CXCL16, CXCL6, CXCL8, DKK1, EGF, ESM1, F2R, F3, FABP4, FAS, FGF23, FST, GAL, GDF15, GH1, HAVCR1, HBEGF, HGF, HSPB1, IKBKG, IL16, IL18, IL1RN, IL27, IL33R, IL6, IL6R, ITGB1BP2, KITLG, KLK11, KLK6, LEP, LGALS3, MB, MMP1, MMP10, MMP12, MMP3, MMP7, MPO, MUC16, NGF, NPPB, OLR1, PAPPA, PDGFB, PECAM1, PGF, PLAT, PLAUR, PRL, PTX3, REN, RETN, RNASE3, S100A12, SELE, SELPLG, SIRT2, SPON1, SRC, TEK, THBD, TNFRSF10B, TNFRSF11B, TNFRSF1A, TNFRSF1B, TNFSF10, TNFSF11, TNFSF14, VEGFA, VEGFD, XPNPEP2
Column: DataSheet1.XLSX-ST1_Protein_Info-Gene
Caption: Click here for additional data file

Genes (38): ADM, AGRP, CCL20, CCL3, CCL4, CD40, CHI3L1, CSTB, CTSD, CTSL, CX3CL1, CXCL1, CXCL16, CXCL6, EGF, FABP4, FAS, HGF, IL16, KITLG, KLK11, KLK6, LEP, MPO, PAPPA, PTX3, REN, RETN, RNASE3, SELE, SIRT2, SPON1, TEK, TF, TNFRSF11B, TNFSF10, TNFSF11, TNFSF14
Column: DataSheet1.XLSX-ST6_Protein2Cognition-cispqtl-Exposure
Caption: Click here for additional data file

Genes (26): ADM, CCL20, CCL3, CCL4, CD40, CHI3L1, CSTB, CTSD, CTSL, CX3CL1, CXCL1, CXCL16, EGF, FABP4, FAS, IL16, KLK6, MPO, PAPPA, PTX3, REN, RETN, RNASE3, TEK, TF, TNFSF10
Column: DataSheet1.XLSX-ST7_Protein2Cognition-ciseqtl-Exposure
Caption: Click here for additional data file

Genes (5): CD40, CSF1, CTSD, CXCL8, MPO
Column: DataSheet1.XLSX-ST8_Coloc-gene
Caption: Click here for additional data file

Paper: PMC9981660
